Paper: PMC7892961
Gene lists read by software from the paper's tables and supplementary files (Rummagene). Names were converted to human gene symbols, whatever the organism studied; row order is not kept.

Column: fphys-12-625950.nxml--Unnamed_0
Genes (5): CCL2 CRP IL10 IL18 IL6
